Paper: PMC7618310 (part 5 of 7)
Gene lists read by software from the paper's tables and supplementary files (Rummagene). Names were converted to human gene symbols, whatever the organism studied; row order is not kept.

Column: EMS209392-supplement-Table_S4.xlsx-U251_Bead_only-Gene_symbol
Genes (703): AATF, ABCD3, ABT1, ACACA, ACACB, ACADM, ACADVL, ACIN1, ACO2, ACTB, ACTBL2, ACTC1, ACTL6A, ACTN1, ACTN4, ACTR2, ACTR3C, ADAR, AHCTF1, AHNAK, AIF1L, AKAP8, ALB, ALDH18A1, ALDH1B1, ALDOA, ALYREF, ANXA1, ANXA2, APOH, ARF4, ARF5, ARG1, ARL6IP4, ARL6IP6, ARPC1A, ARPC2, ARPC3, ARPC4, ARPC5, ATAD2, ATP1A3, ATP2A2, ATP5F1A, ATP5F1B, ATP5F1C, ATP5F1D, ATP6V0A1, ATP6V1B2, ATRX, AZGP1, BAG2, BAG3, BANF1, BAZ1B, BCLAF1, BLMH, BMS1, BOP1, BRIX1, BUB3, BYSL, C1QBP, C6orf15, CACNA1I, CALD1, CALM1, CALML5, CAPZA1, CAPZA2, CAPZB, CASP14, CAT, CAVIN1, CBX1, CBX3, CBX5, CCDC137, CCDC59, CCDC61, CCDC86, CCT2, CCT5, CCT6A, CCT8, CD44, CDC40, CDSN, CEBPZ, CEP44, CFL1, CHCHD3, CHD4, CHERP, CHTOP, CIRBP, CKAP4, CLTC, CNN3, CNOT12, COL6A1, CP, CPA4, CPNE3, CPQ, CSRP2, CST6, CSTA, CTCF, CTNNA1, CTNND1, CTSD, CTTN, CUL4A, DARS2, DBN1, DBT, DCAF13, DCD, DCUN1D1, DDB1, DDX17, DDX18, DDX21, DDX24, DDX27, DDX39A, DDX3X, DDX41, DDX5, DDX54, DDX56, DECR1, DHX15, DHX30, DHX36, DHX9, DKC1, DLAT, DLST, DMKN, DNAH8, DNAJA1, DNAJA2, DNAJA3, DNAJB11, DNMT3A, DNTTIP2, DPP4, DPYSL3, DSC1, DSC3, DSG1, DSP, DSTN, DUT, DYNLL1, EBNA1BP2, ECH1, ECM1, EEF1A1, EEF1G, EEF2, EFTUD2, EIF1AY, EIF4A1, EIF4A3, EIF6, ELAC2, ELAVL1, EMD, EMG1, ENO1, ENY2, ERAL1, ERLIN1, ETFA, EXPH5, FAH, FAM133B, FAU, FBL, FLG, FLG2, FLNA, FLNB, FLOT1, FLOT2, FMR1, FOXRED1, FTSJ3, FUBP3, FUS, FXR1, FYTTD1, GAPDH, GAR1, GATAD2B, GCNT4, GFAP, GFM1, GGCT, GJA1, GLIPR2, GLS, GLUD1, GLYR1, GNAI2, GNB1, GNL3, GOLGA8H, GPATCH4, GPC4, GPD2, GPX1, GRPEL1, GSDMA, GSE1, GSN, GTPBP4, GTPBP6, H1-0, H1-10, H1-2, H1-5, H2AC1, H2AC20, H2AC8, H2AZ1, H3C1, H4C9, HADHA, HADHB, HDAC1, HEATR1, HERC5, HMBOX1, HNRNPA0, HNRNPA1, HNRNPA2B1, HNRNPA3, HNRNPAB, HNRNPC, HNRNPD, HNRNPDL, HNRNPF, HNRNPH1, HNRNPH3, HNRNPK, HNRNPL, HNRNPM, HNRNPR, HNRNPU, HNRNPUL1, HNRNPUL2, HP1BP3, HRNR, HSD17B10, HSP90AA1, HSP90AB1, HSPA1A, HSPA5, HSPA8, HSPA9, HSPB8, HSPD1, HSPH1, IFT88, IK, ILF2, ILF3, IMMT, IMP3, IMP4, INCENP, IRS2, ISG15, ITPR3, ITPRID2, JUP, KHDRBS1, KHSRP, KIF1A, KIF23, KPLCE, KPNA2, KPNB1, KPRP, KRR1, KRT1, KRT10, KRT14, KRT16, KRT18, KRT2, KRT23, KRT5, KRT6A, KRT6B, KRT77, KRT78, KRT8, KRT80, KRT9, LAMTOR1, LAMTOR5, LEMD2, LGALS1, LIMA1, LMNA, LMNB1, LMNB2, LMO7, LONP1, LRP2, LRPPRC, LUC7L, LUC7L2, LUC7L3, LUZP1, LYAR, LYZ, MACF1, MAGOHB, MAK16, MAP1B, MAP4, MARCKS, MATR3, MCCC1, MCCC2, MCM5, MDH2, MFAP1, MGAM, MKI67, MOV10, MOXD1, MPHOSPH10, MRPL19, MRPL47, MRPL57, MRPS16, MRPS30, MRPS34, MSN, MT-CO2, MTA2, MTCH2, MTX2, MUCL1, MYH9, MYL12A, MYL6, MYO1B, MYO1C, NAT10, NCBP1, NCCRP1, NDUFA10, NDUFS2, NDUFS3, NEFL, NES, NIFK, NIP7, NOC2L, NOC3L, NOC4L, NOL10, NOL6, NOL7, NOLC1, NONO, NOP14, NOP16, NOP2, NOP53, NOP56, NOP58, NPM1, NRM, NT5DC2, NUCLEOLIN, NUMA1, NUP107, NUP133, NUP153, NUP155, NUP160, NUP205, NUP210, NUP214, NUP35, NUP43, NUP62, NUP85, NUP88, NUP93, NUP98, NUSAP1, OGDH, P4HB, PABPC1, PABPN1, PAK1IP1, PALLD, PC, PCBP2, PCCA, PCCB, PCK2, PCMT1, PDCD11, PDHB, PDPR, PES1, PGAM5, PHF5A, PHGDH, PHIP, PINX1, PKM, PKP2, PLEC, PLGRKT, PML, PNN, PNO1, POLR2A, POLR2B, POLRMT, PPAN, PPIA, PPIG, PPIL1, PPP1CA, PPP1R18, PPP1R9B, PRB2, PRDX1, PRDX2, PRDX3, PRH1, PRMT1, PRP4K, PRPF19, PRPF31, PRPF8, PRPH, PSIP1, PTBP1, PUM3, PWP2, RAB10, RAB13, RACGAP1, RAE1, RALY, RAN, RANBP2, RAP1B, RBBP4, RBFOX2, RBM12B, RBM14, RBM22, RBM28, RBM3, RBM39, RBM5, RBM7, RBM8A, RBMS1, RBMX, RBMXL1, RC3H1, RCL1, RNPS1, RP9, RPF2, RPL10, RPL10A, RPL11, RPL12, RPL13, RPL14, RPL15, RPL17, RPL18, RPL19, RPL21, RPL22, RPL23, RPL23A, RPL24, RPL26, RPL27, RPL27A, RPL28, RPL3, RPL30, RPL31, RPL32, RPL34, RPL35, RPL35A, RPL36, RPL37A, RPL38, RPL39, RPL4, RPL5, RPL6, RPL7, RPL7A, RPL7L1, RPL8, RPL9, RPLP0, RPLP1, RPLP2, RPS10, RPS11, RPS13, RPS14, RPS15, RPS16, RPS17, RPS18, RPS19, RPS2, RPS20, RPS24, RPS25, RPS26, RPS27, RPS27L, RPS28, RPS3, RPS3A, RPS4X, RPS4Y1, RPS5, RPS6, RPS7, RPS8, RPS9, RPSA, RRP1, RRP12, RRP15, RRP1B, RRP7A, RRP9, RRS1, RSAD1, RSL1D1, RUVBL1, RUVBL2, S100A10, S100A14, S100A7, S100A9, SAFB, SAFB2, SAP18, SBSN, SDHB, SEC13, SERPINA12, SERPINB12, SERPINH1, SF1, SF3A1, SF3A2, SF3A3, SF3B1, SF3B2, SF3B3, SF3B4, SF3B5, SF3B6, SFPQ, SHMT2, SLC16A3, SLC25A3, SLC25A5, SLC25A6, SLC38A5, SLIRP, SLTM, SMARCA5, SMC1A, SMC3, SMNDC1, SMU1, SNAP23, SNRNP200, SNRNP40, SNRPA1, SNRPB2, SNRPD1, SNRPD2, SNRPD3, SNRPE, SNRPF, SNU13, SNW1, SON, SPTAN1, SQSTM1, SRP14, SRSF1, SRSF10, SRSF3, SRSF5, SRSF6, SRSF7, SRSF9, STBD1, STOML2, SUCLG2, SUGP2, SUN1, SURF6, SYNCRIP, SYNE2, SYNM, SYNPO, SYTL2, TAGLN2, TARDBP, TBL3, TCIRG1, TCOF1, TCP1, TECR, TFAM, TGM1, TGM3, THRAP3, TJP1, TMEM201, TMOD3, TMPO, TNC, TOP2A, TOP2B, TP53BP1, TPM3, TPR, TPRN, TRA2A, TRA2B, TRIM28, TSPYL2, TSSK4, TUBA1C, TUBB, TUBB4B, TUBB6, TUFM, U2SURP, UBAP2L, UBC, UQCRC1, UTP11, UTP14A, UTP15, UTP18, UTP20, UTP3, UTP4, UTP6, VAPA, VCP, VDAC1, VDAC2, VDAC3, VIM, VNN1, VNN2, VWA8, WDR12, WDR3, WDR36, WDR43, WDR74, WDR75, XRCC6, XRN2, YBX1, YBX3, YLPM1, YTHDC1, YWHAQ, YWHAZ, ZC3H14, ZCCHC17, ZFR, ZNF326, ZNF606

Column: EMS209392-supplement-Table_S4.xlsx-Jurkat_Noc_Cyto-Unnamed_0
Genes (395): AATF, ACACA, ACIN1, ACP1, ACTB, AKAP8, AKAP9, AKIP1, AKNA, ALB, ALMS1, ALYREF, ARCN1, ARL6IP4, ARRB2, ATP5F1A, ATP5F1B, BAG2, BCL11B, BCLAF1, C1QBP, C2CD3, CACTIN, CALM1, CAPZB, CBX3, CCDC138, CCDC15, CCDC171, CCDC34, CCDC59, CCDC61, CCDC77, CCHCR1, CCP110, CCSAP, CCSER2, CCT3, CDK5RAP2, CDK6, CEP112, CEP120, CEP128, CEP135, CEP152, CEP162, CEP170, CEP19, CEP192, CEP250, CEP290, CEP295, CEP350, CEP41, CEP43, CEP44, CEP57, CEP57L1, CEP63, CEP68, CEP70, CEP72, CEP78, CEP85, CEP85L, CEP89, CEP95, CEP97, CETN3, CFAP97, CFL1, CHCHD3, CHTOP, CIRBP, CKAP5, CLASP1, CLASP2, CNTRL, CNTROB, CP, CPAP, CPQ, CROCC, CSPP1, CUL4A, DCAF7, DDB1, DDX17, DDX18, DDX21, DDX24, DDX3X, DDX41, DDX5, DDX6, DHPS, DHX15, DHX9, DNAJA1, DSC1, DSP, DYNLL1, EDC4, EEF1A1, EEF1G, EEF2, EIF4A1, EIF4A3, ELAVL1, ENO1, FAM133B, FAM161A, FAU, FBL, FBXO31, FBXW11, FLG2, FLNA, FTSJ3, FUS, FXR1, GAPDH, GNL2, GNL3, GPATCH4, GTPBP4, H1-5, H2AZ1, H3C1, H4C9, HAT1, HAUS1, HAUS2, HAUS3, HAUS4, HAUS5, HAUS6, HAUS7, HAUS8, HDAC1, HNRNPA2B1, HNRNPA3, HNRNPC, HNRNPD, HNRNPF, HNRNPH1, HNRNPH3, HNRNPK, HNRNPL, HNRNPM, HNRNPU, HNRNPUL1, HNRNPUL2, HRNR, HSBP1, HSP90AA1, HSP90AB1, HSPA1A, HSPA5, HSPA8, HSPA9, HSPD1, HSPH1, HYLS1, IFFO1, IGF2BP1, IMMT, IQCB1, IQCC, JUP, KDM1A, KIAA0586, KIAA0753, KIF24, KIF2A, KNOP1, KRT1, KRT10, KRT14, KRT16, KRT2, KRT5, KRT6A, KRT6B, KRT77, KRT78, KRT80, KRT9, LCK, LMNB1, LMNB2, LUC7L2, LYAR, MAGED1, MAGOHB, MAP7D1, MATR3, MCM3, MLF2, MPHOSPH9, MTA2, MYL6, MZT2B, NDE1, NDEL1, NEDD1, NEK1, NEK2, NIN, NKAP, NKAPD1, NME7, NOL10, NOL6, NOL7, NONO, NOP14, NOP16, NOP2, NOP53, NOP56, NOP58, NUCLEOLIN, NUDC, NUP210, NUP214, NUP35, NUP62, NUP88, NUP93, NUP98, NUSAP1, ODF2, ODF2L, PABPN1, PC, PCBP2, PCM1, PCMT1, PCNA, PCNT, PGAM5, PKM, PLK1, POC1A, POC1B, POC5, POLDIP3, PPIG, PPP1R35, PPP2R3C, PRKACA, PRKAR2A, PRMT5, PROSER3, PRP4K, PRPF19, PRPF8, PTBP1, RACK1, RAE1, RBBP4, RBBP6, RBM14, RBM39, RBMX2, RCBTB1, RCC2, RNPS1, RP9, RPL10, RPL10A, RPL11, RPL12, RPL13, RPL14, RPL15, RPL17, RPL19, RPL22, RPL23, RPL23A, RPL24, RPL27, RPL27A, RPL28, RPL3, RPL34, RPL35, RPL35A, RPL36A, RPL37A, RPL38, RPL39, RPL4, RPL6, RPL7, RPL7A, RPL8, RPLP0, RPLP2, RPS11, RPS13, RPS14, RPS15, RPS16, RPS17, RPS18, RPS2, RPS20, RPS21, RPS24, RPS25, RPS26, RPS3, RPS3A, RPS4X, RPS4Y1, RPS6, RPS8, RPS9, RRP1B, RRP7A, RUNX1, RUVBL2, SAFB, SASS6, SAXO6, SDAD1, SF1, SF3A1, SF3B2, SF3B3, SFI1, SKP1, SLAIN1, SLAIN2, SLC25A5, SMARCA5, SNRPF, SNU13, SON, SPICE1, SRPK1, SRRM2, SRSF1, SRSF2, SRSF3, SRSF7, SRSF9, SSNA1, STIL, STOML2, SUB1, TBC1D31, TCF12, TCHP, TCOF1, TCP1, THRAP3, TOP2A, TPM1, TRA2B, TRAF3IP3, TRAF5, TRIM27, TRIM28, TTF1, TUBA1B, TUBB, TUBB4B, TUBG1, TUBGCP2, TUBGCP3, TUBGCP4, TUBGCP6, UBAP2L, UBTF, UTP14A, VDAC1, VDAC2, VIM, VNN1, VNN2, WRAP73, XRCC6, YBX1, YWHAE, YWHAG, YWHAQ, YWHAZ, ZCCHC17, ZNF326, ZNF512, ZNF606

Column: EMS209392-supplement-Table_S5.xlsx-RPE1_starved-RPE1
Genes (165): ABLIM3, ACTBL2, ACTC1, ADAMTSL1, AKAP9, AKIP1, AKNA, ALMS1, ANKRD26, ARG1, ARPC1A, ATP5F1A, ATP5F1B, B9D1, BCLAF1, C18orf54, C2CD3, CAMK2D, CBX1, CBY1, CCDC14, CCDC15, CCDC171, CCDC61, CCDC77, CCDC9B, CCHCR1, CCSAP, CCSER2, CDK5RAP2, CDSN, CEP112, CEP120, CEP128, CEP135, CEP152, CEP162, CEP164, CEP170, CEP192, CEP20, CEP250, CEP290, CEP295, CEP350, CEP41, CEP43, CEP44, CEP57, CEP57L1, CEP63, CEP68, CEP70, CEP83, CEP89, CEP95, CETN2, CETN3, CFAP97, CIBAR1, CNN2, CNTLN, CNTRL, CNTROB, COL8A1, CROCC, CTSA, DCD, DDB1, DPYSL3, DSC1, DST, DZIP1, DZIP1L, EDC4, EFEMP2, FAM161A, FBF1, FLII, H1-3, H1-5, H2AX, H2AZ1, H2BC11, H2BC12, H3C1, H4C1, HAUS1, HAUS2, HAUS3, HAUS4, HAUS5, HAUS6, HAUS7, HAUS8, HLA-C, IGF2BP3, IRAK1BP1, KANK2, KIAA0586, KIAA0753, KIAA1328, KIF2A, KIZ, LOX, LOXL1, LRRC45, LTBP1, LYZ, MAGOHB, MAP9, MIIP, MYH14, MYL12B, NCS1, NDE1, NEK2, NIN, NME7, NPHP4, ODF2, ODF2L, OFD1, PARP1, PCM1, PCNT, PIBF1, PLS3, PNMA2, POC1A, POC1B, POC5, PPP1CA, PPP1R9A, PPP2CB, PPP2R3C, PRKACA, PRKAR2A, RPGRIP1L, RPL36AL, RPLP2, RPS27A, SAP18, SAXO6, SCLT1, SDCCAG8, SIPA1L3, SNCA, SORBS2, SPICE1, SRSF1, SSH1, SYNPO, TCHP, THSD4, TMOD3, TPM4, TRA2A, TUBA1B, TUBG1, TUBGCP2, WRAP73, YTHDF2, YWHAB, ZNF185

Column: EMS209392-supplement-Table_S5.xlsx-G7-G7
Genes (307): ABCF2, ABT1, ACAA1, ACAA2, ACP1, ACSL4, ACSS1, ACSS2, ACTR2, AKAP9, AKIP1, AKNA, ALDH7A1, ALMS1, ALYREF, ANKRD26, AP1G1, AP2B1, AP3B1, APEX1, APMAP, ASPH, ATP1A1, BCAS2, BLVRB, BMP1, C2CD3, CACYBP, CALM1, CAPN1, CASK, CAT, CBY1, CCDC102A, CCDC138, CCDC14, CCDC15, CCDC171, CCDC18, CCDC77, CCDC86, CCDC9, CCHCR1, CCSAP, CCSER2, CDC40, CDK5RAP2, CEP112, CEP120, CEP128, CEP135, CEP162, CEP164, CEP170, CEP19, CEP192, CEP20, CEP250, CEP290, CEP295, CEP350, CEP41, CEP43, CEP44, CEP57, CEP57L1, CEP63, CEP68, CEP70, CEP72, CEP76, CEP78, CEP83, CEP89, CEP95, CEP97, CETN3, CHD1, CHD2, CHD3, CIBAR1, CKAP5, CNTLN, CNTRL, CNTROB, COPG1, CORO2B, CPAP, CPNE1, CPNE2, CPSF6, CPSF7, CROCC, CSNK1A1, CTNNB1, CTSD, DDX24, DDX6, DHX33, DNM2, DNMT1, DPYSL3, DSP, DTYMK, DZIP1, DZIP1L, EDC4, EHD4, EIF3E, EIF4A2, EIF5A, EMG1, ENC1, ENO1, ERGIC1, EXOSC9, EZR, FAM161A, FAM184B, FARSA, FBF1, FKBP5, GART, GNB1, GPC2, GPC4, GSPT1, H3C1, HADH, HAUS1, HAUS3, HAUS4, HAUS5, HAUS6, HAUS7, HAUS8, HERC2, HMGN1, HNRNPLL, HSBP1, HSPG2, HUWE1, IFI16, IPO7, IPO9, IQCC, IRAK1BP1, KDM2A, KDM5B, KIAA0586, KIAA0753, KIAA1328, KIF22, KIF2A, KIF4A, KLC1, KMT5B, KPNA6, KRT6B, KRT77, LAS1L, LIG3, LRRC45, MDC1, MEN1, MIIP, MORF4L1, MPHOSPH9, MRPS15, MSH2, MSI1, MTCH2, MTHFD1, MYH14, MYL12A, NAPA, NARS1, NCAPG, NCBP2, NCS1, NDE1, NDUFS1, NEDD1, NEK2, NELFCD, NIN, NIPSNAP1, NIPSNAP2, NLE1, NME7, NOL8, NOL9, NOP9, NPHP1, NPHP4, NVL, ODF2, OFD1, OGDH, PAK1IP1, PARN, PBK, PBRM1, PCM1, PCNT, PHF6, PIBF1, PLK1, PLOD1, PMVK, POC1A, POC1B, POC5, POLR2C, POLR2G, PPAN, PPIB, PPM1G, PPP2R3C, PRKAR1A, PRKAR2A, PRKAR2B, PSMD14, PSME3, PTPN1, RAB11A, RAB14, RAB18, RAB3GAP2, RAD50, RAI1, RB1, RBM15, RBM25, RBM5, RBM6, RCC1, RDH11, REXO4, RFC1, RFC5, RPGRIP1L, RPLP2, RPRD1A, RRM1, RRP8, RTTN, SAFB2, SAR1B, SARNP, SART1, SART3, SAXO6, SCAF1, SCLT1, SDCCAG8, SEC31A, SIN3A, SLAIN1, SMARCB1, SMARCC1, SMARCC2, SNX1, SNX27, SPATS2L, SPCS3, SPICE1, SPIN2A, SPTBN1, SRP72, SRPK2, SSNA1, STAG1, STAT1, SUV39H1, SUV39H2, SUZ12, TBC1D31, TBCB, TCHP, TF, TIMM13, TIMM44, TJP1, TMX3, TP53BP1, TRIM27, TUBA1C, TUBGCP2, TUBGCP3, U2AF2, UBA6, UBE2E1, URB2, USP7, USP9X, VARS1, WDR1, WDR26, WDR62, WRAP73, YWHAB, ZMYM3, ZMYND8, ZNF616, ZNF638, ZNF85

Column: EMS209392-supplement-Table_S5.xlsx-N1E115-N1E115
Genes (256): ACTN1, ACTR1A, AKAP9, AKNA, ALMS1, ALYREF, ANKRD26, ANXA5, ARRB2, ATAD2, ATP5F1A, ATP6V1A, ATRX, AURKA, AURKB, BAZ1B, BAZ2A, BOP1, BRIX1, C2CD3, CACTIN, CALM3, CAPZA1, CAPZB, CBX1, CBX5, CBY1, CCDC14, CCDC15, CCDC18, CCDC57, CCDC61, CCDC77, CCDC86, CCHCR1, CCP110, CCSAP, CCT2, CCT4, CDC14A, CDCA8, CDK5RAP2, CENPV, CEP120, CEP128, CEP131, CEP135, CEP152, CEP162, CEP164, CEP170, CEP19, CEP192, CEP20, CEP250, CEP290, CEP295, CEP350, CEP41, CEP43, CEP44, CEP57, CEP57L1, CEP63, CEP68, CEP70, CEP76, CEP78, CEP83, CEP85, CEP89, CEP95, CEP97, CETN2, CETN3, CHD4, CHGB, CIBAR1, CKAP5, CLASP1, CLASP2, CNTRL, CNTROB, CP, CPAP, CROCC, CUL4A, CUL4B, DBN1, DDOST, DDX39B, DNMT3A, DNTTIP2, DRC4, DST, DYNC1H1, DYNC1I2, DYNLL1, DZIP1L, EBNA1BP2, EDC4, EEF2, EHMT1, EIF3E, EIF6, ELAVL4, ETF1, FBF1, FBXO31, FBXW11, FTSJ3, GFPT1, GIPC1, GNAI1, GPATCH4, H1-2, H2AC20, HAUS1, HAUS2, HAUS3, HAUS4, HAUS5, HERC2, HSBP1, HSP90AA1, HSP90B1, HSPA1A, HSPA2, HSPA5, HSPA8, HSPA9, HSPD1, HYLS1, IK, INA, INCENP, IQCC, IRAK1BP1, KAT7, KIAA0753, KIAA1217, KIF18A, KIFC3, KPNA2, KPNB1, KRT18, LRRC45, LRRCC1, MACROH2A2, MAP1B, MAP9, MARK2, MIIP, MYEF2, MYH10, MYO5A, NCOA5, NDE1, NEDD1, NEK2, NIN, NME7, NOM1, NOP14, NOP2, NPHP4, NUP35, NUP98, ODF2, ODF2L, OFD1, PAFAH1B2, PARP1, PCM1, PCNA, PCNT, PDCD11, PES1, PHB1, PIBF1, PLK1, PLK4, PNO1, POC1A, POC1B, POC5, PPP3R1, PRKACA, PRKAR2A, PROSER3, PSMD12, RAC2, RBM28, RBM34, RBM39, RPGRIP1L, RPL21, RPL27A, RPL35, RPS14, RPS5, RPS9, RRM1, RTTN, RUVBL2, SAR1B, SASS6, SAXO6, SCLT1, SDCCAG8, SEC23A, SENP7, SEPTIN7, SF3B5, SFI1, SLAIN1, SLAIN2, SMC3, SMCHD1, SNRNP200, SNRPA1, SPATA6, SPICE1, SPTAN1, SRSF7, SSNA1, STIL, SYNCRIP, TBC1D31, TCHP, TCP1, TOP2A, TTBK2, TUBA1A, TUBA8, TUBB2A, TUBB3, TUBB4B, TUBG1, TUBGCP2, TUBGCP3, TUBGCP4, TUBGCP5, TUBGCP6, TXLNA, UHRF1, UTP15, WDR12, WDR62, WDR90, WRAP73, XPO1, YWHAB, YWHAE, YWHAQ, ZFP62

Column: EMS209392-supplement-Table_S5.xlsx-iPSC-iPSC
Genes (554): AAAS, AARS1, AATF, ABT1, ACIN1, ACLY, ACTC1, ACTL6A, ACTN4, ADNP, AHCTF1, AKAP9, AKIP1, AKNA, ALMS1, ANKRD26, ARCN1, ARID1A, ARID3B, ARPC4, ATAD2B, ATAD3A, ATIC, ATP2A2, ATP5PO, ATRX, BAG2, BAZ1B, BAZ2A, BCAP31, BCAS2, BMS1, BOLA2, BOLA2B, BOP1, BPTF, BRIX1, C2CD3, CALM1, CALR, CALU, CANX, CBR1, CBX1, CBX5, CBY1, CCAR2, CCDC137, CCDC138, CCDC14, CCDC15, CCDC171, CCDC34, CCDC59, CCDC61, CCDC71L, CCDC77, CCDC86, CCDC88B, CCHCR1, CCP110, CCSAP, CCSER2, CDC5L, CDCA5, CDCA8, CDK1, CDK5RAP2, CEBPZ, CENPV, CEP112, CEP120, CEP128, CEP135, CEP152, CEP162, CEP164, CEP170, CEP170B, CEP192, CEP20, CEP250, CEP290, CEP295, CEP350, CEP41, CEP43, CEP44, CEP57, CEP57L1, CEP63, CEP68, CEP70, CEP72, CEP78, CEP83, CEP85, CEP85L, CEP89, CEP95, CETN2, CFL1, CGN, CGNL1, CHAF1B, CHAMP1, CHCHD3, CHD1, CHD4, CHERP, CHTOP, CIBAR1, CKAP5, CLASP1, CLASP2, CLIC1, CNTLN, CNTRL, CNTROB, COPG1, COPG2, CPAP, CPLANE1, CRNKL1, CROCC, CSPP1, CTBP2, CTNNA1, CTNNB1, CUL4A, DCAF13, DDB1, DDX1, DDX18, DDX19A, DDX23, DDX24, DDX39B, DDX42, DDX47, DDX50, DDX54, DDX56, DDX6, DHX9, DNAJB6, DNMT3A, DNTTIP2, DPF2, DPYSL2, DRG1, DSG2, DYNLL1, DZIP1, DZIP1L, EBNA1BP2, EDC4, EEF1D, EEF2, EFTUD2, EHMT1, EIF3A, EIF3B, EIF3C, EIF3E, EIF3L, EIF4A3, EIF4G1, EIF4G2, EIF6, EPPK1, ERLIN2, ESF1, ESRP1, ESYT1, ETF1, FAM161A, FBF1, FDFT1, FKBP4, FLNB, FLOT1, FLOT2, FSCN1, FYTTD1, G3BP1, GANAB, GATAD2A, GCN1, GFPT1, GJA1, GLYR1, GMPS, GNL2, GPC4, GTF2I, GTF3C3, GTPBP4, H1-4, H2AC1, HAT1, HAUS1, HAUS3, HAUS4, HAUS5, HAUS6, HAUS7, HAUS8, HDAC2, HEATR1, HELLS, HERC2, HMGA2, HMGCS1, HNRNPA0, HNRNPAB, HNRNPDL, HNRNPL, HNRNPR, HP1BP3, HSBP1, HSD17B4, HSP90B1, HSPA4, HUWE1, HYLS1, HYOU1, IARS1, IDH1, IGF2BP2, IK, ILF3, IMP4, INCENP, IPO5, IQCB1, IQCC, IQGAP1, IRAK1BP1, KAT7, KDM1A, KIAA0586, KIAA0753, KIF11, KIF23, KIF2A, KIF2C, KIF5C, KIFC3, KIZ, KRI1, KRR1, KRT7, LAMTOR1, LARS1, LAS1L, LBR, LDHB, LIMA1, LRRC40, LRRC45, LUC7L, LUC7L2, LUZP1, MACROH2A1, MACROH2A2, MAGOH, MAT2A, MCM2, MCM3AP, MCM4, MCM6, MCM7, MDH1, MDN1, MECP2, MFAP1, MIIP, MIS18A, MIS18BP1, MLEC, MOV10, MPHOSPH10, MRPL15, MRTO4, MSH2, MSN, MTA1, MTA2, MTA3, MTCH2, MTHFD2, MTREX, MYBBP1A, MYEF2, MYO1B, MYO1C, MYO6, NAP1L1, NAT10, NCBP1, NDE1, NEDD1, NEK2, NGDN, NIFK, NIN, NME7, NOC2L, NOC3L, NOC4L, NOL10, NOL11, NOL7, NOLC1, NOP14, NOP2, NPHP1, NPHP4, NTPCR, NUP133, NUP50, NUP54, NVL, ODF2, ODF2L, OFD1, P4HB, PABPC4, PAK1, PAK1IP1, PARN, PCBP1, PCM1, PCNA, PCNT, PDCD11, PDIA3, PDIA4, PDIA6, PDS5A, PDS5B, PDXDC1, PELP1, PGAM1, PGK1, PGRMC1, PHF14, PHIP, PIBF1, PINX1, PLK1, PNN, PNO1, POC1A, POC1B, POC5, POGZ, POLDIP3, POLR1B, POLR2A, POLR2B, POM121C, POU5F1, PPAN, PPHLN1, PPIB, PPM1G, PPP2R1B, PPP2R3C, PRKAR2A, PRPF19, PRPF4, PRPF6, PRPF8, PSAT1, PSMC6, PSMD2, PSMD3, PSMD5, PUM1, PUM3, PWP2, QKI, RAD21, RALY, RAN, RANBP2, RANGAP1, RARS1, RAVER1, RBM17, RBM19, RBM22, RBM28, RBM34, RBM4, RBMX, RCL1, RCN2, RCOR2, RIF1, RNF2, RPF1, RPF2, RPGRIP1L, RPL10A, RPL13A, RPL15, RPL27, RPL28, RPL3, RPL34, RPL36, RPL39, RPL5, RPL7L1, RPL9, RPLP2, RPN1, RPRD1B, RPS15, RRP1, RRP36, RRP9, RRS1, RSF1, RSL1D1, RTCB, RTTN, RUVBL1, SAFB, SALL2, SAR1A, SART3, SASS6, SAXO6, SCAF1, SCLT1, SDAD1, SDCCAG8, SEH1L, SENP3, SEPTIN2, SF3B1, SF3B2, SF3B6, SIPA1L1, SLAIN1, SLAIN2, SLTM, SMARCA1, SMARCA5, SMARCB1, SMARCC1, SMARCC2, SMARCE1, SMC1A, SMC3, SMC4, SMC6, SMCHD1, SND1, SNRNP200, SNRNP70, SNRPA1, SNRPD2, SNU13, SNW1, SPICE1, SPTAN1, SPTBN1, SRRM2, SRSF1, SRSF10, SRSF6, SRSF7, SSB, SSNA1, STAT1, STAU1, STIL, STK26, SUGP2, SUMO1, SUPT16H, SURF6, SYNE2, TBC1D31, TBL3, TCHP, TEX10, TFAM, TJP1, TJP2, TKT, TMOD3, TOMM40, TPR, TRA2B, TRIM24, TRIM27, TTBK2, TTLL12, TUBGCP2, TUBGCP3, TUBGCP4, U2SURP, UBA1, UBTF, USO1, USP14, USP5, UTP11, UTP14A, UTP15, UTP18, UTP20, UTP4, UTP6, VCL, VCP, VDAC1, VRTN, VTN, WDR12, WDR18, WDR3, WDR36, WDR46, WDR62, WDR74, WDR75, WRAP73, XAB2, XRCC5, YBX3, YTHDF2, YWHAQ, ZC3H14, ZMYM2, ZMYM4, ZMYND8, ZNF106, ZNF281, ZNF326, ZNF462, ZNF483, ZNF512, ZNF532, ZNF638, ZNF644, ZNF687, ZSCAN10

Column: EMS209392-supplement-Table_S5.xlsx-Mouse_spleen-Spleen_1_-_CAPture-MS
Genes (796): AATF, ABLIM1, ACACA, ACACB, ACIN1, ACP1, ACTA1, ACTA2, ACTB, ACTL6A, ACTN1, ACTN4, ACTR2, ACTR3, ADAM10, ADAR, ADD1, ADD3, AIF1, AKAP12, AKAP8L, AKAP9, AKNA, ALB, ALDH2, ALMS1, ANGPT1, ANK1, ANKRD26, ANXA2, AQP1, ARCN1, ARHGEF17, ARHGEF18, ARHGEF6, ARL6IP4, ARPC1B, ARPC2, ARPC3, ARPC4, ARPC5, ASPN, ATAD2, ATE1, ATP2A2, ATP5F1A, ATP5F1B, ATRX, B2M, BAG3, BAG5, BANF1, BANK1, BASP1, BAZ1B, BCLAF1, BGN, BLVRB, BOP1, BRD2, BRD9, BRIX1, BRWD1, C2CD3, C3, CACTIN, CALM1, CAMK2D, CAMP, CAPZA1, CAPZA2, CAPZB, CARD11, CARD19, CAVIN1, CAVIN2, CBS, CBX1, CBX3, CBX5, CCAR2, CCDC102A, CCDC34, CCDC61, CCDC77, CCDC88B, CCHCR1, CCP110, CCSAP, CCT3, CD68, CDC14A, CDC42EP1, CDCA8, CDH13, CDK5RAP2, CDKN1B, CDKN2AIP, CEBPZ, CELA1, CELA2A, CEP120, CEP128, CEP135, CEP152, CEP162, CEP164, CEP170, CEP192, CEP20, CEP250, CEP295, CEP41, CEP43, CEP44, CEP57, CEP63, CEP68, CEP70, CEP78, CEP89, CEP95, CEP97, CERK, CETN3, CFL1, CGNL1, CHCHD3, CHD4, CHD8, CHMP4B, CHTOP, CKAP5, CLASP2, CLIC1, CLTC, CLU, CNN1, CNN2, CNP, CNTLN, CNTRL, CNTROB, COCH, COL12A1, COL14A1, COL15A1, COL18A1, COL1A1, COL2A1, COL4A2, COL6A1, COL6A2, COL6A5, COL7A1, COPA, COPB1, COPB2, COPE, COPG1, CP, CPAP, CPNE3, CRBN, CRNKL1, CROCC, CST3, CTNNA1, CTSD, CTSZ, CWC25, CWF19L2, DAPK3, DBN1, DBNL, DCN, DDB1, DDX10, DDX17, DDX21, DDX24, DDX27, DDX41, DDX5, DDX54, DDX56, DEDD, DES, DGKZ, DHX15, DHX9, DKC1, DNAJA1, DNAJB11, DNAJB6, DNAJC9, DNMT1, DNTTIP2, DPYSL5, DYNC1H1, EBNA1BP2, ECM1, EDC4, EEF1A1, EEF1D, EFHD1, EFTUD2, EHD4, EIF4A1, EIF4A3, EIF4G3, EIF6, ELAVL1, ELF2, ELN, EMILIN1, EMSY, ENO1, EPB41, EPB41L2, EPSTI1, EPX, ESR2, EWSR1, F13A1, F5, FAM120A, FAU, FBL, FBN1, FBXW11, FERMT3, FGA, FGB, FGG, FGR, FLII, FLNA, FLNB, FLNC, FMR1, FN1, FTH1, FTSJ3, FXR1, FXR2, FYTTD1, GAPDH, GAR1, GATAD1, GATAD2B, GIMAP4, GLCE, GLYR1, GNAI2, GNL2, GNL3, GPAT4, GPATCH4, GPATCH8, GPX3, GSN, GTF2A1, GTPBP4, GZMA, H1-0, H1-2, H1-4, H1-5, H2AX, H2AZ1, HAUS1, HAUS2, HAUS3, HAUS4, HAUS5, HAUS7, HAUS8, HCFC1, HDAC1, HDAC2, HEXA, HEXB, HNRNPA1, HNRNPA2B1, HNRNPA3, HNRNPC, HNRNPD, HNRNPDL, HNRNPF, HNRNPH1, HNRNPK, HNRNPM, HNRNPU, HNRNPUL1, HNRNPUL2, HP1BP3, HSBP1, HSP90AA1, HSP90AB1, HSP90B1, HSPA5, HSPA8, HSPA9, HSPB1, HSPG2, HYLS1, IFFO1, IFT88, IKZF3, IL16, IMMT, IMPA1, INPP5D, IQCC, IQSEC1, ITCH, ITGA2B, ITGB3, ITIH5, ITPR1, ITPRID2, JCHAIN, JUP, KANK2, KANSL2, KDM5A, KEAP1, KIAA0586, KIAA0753, KIAA1217, KMT2A, KNOP1, KPNA4, KPNB1, KRT1, KRT10, KRT14, KRT16, KRT18, KRT19, KRT2, KRT7, KRT75, KRT79, KRT8, LAMA2, LAMA4, LAMA5, LAMB1, LAMB2, LAMB3, LAMC1, LBR, LCK, LCP1, LDHA, LGALS1, LIMA1, LMNA, LMNB1, LMNB2, LPP, LPXN, LSP1, LTBP1, LUC7L, LUC7L2, LUC7L3, LUM, LY6D, MACF1, MAD1L1, MAD2L1, MAP3K1, MAP4K1, MAP7D1, MARCKS, MARK2, MATR3, MCCC1, MCRS1, MDH1, MECP2, MEF2C, METAP1, MFAP4, MKI67, MMRN1, MORF4L1, MPEG1, MPHOSPH9, MPRIP, MSN, MYADM, MYBBP1A, MYEF2, MYH10, MYH11, MYH9, MYL12B, MYL6, MYL9, MYLK, MYO10, MYO1B, MYO1C, MYO1E, MYO1F, MYO1G, MYO6, N4BP3, NAGA, NAP1L1, NDE1, NEDD1, NEFL, NEFM, NES, NFATC2, NID1, NID2, NIFK, NIN, NKAPL, NKTR, NME7, NOL12, NOM1, NONO, NOP14, NOP56, NOP58, NOSIP, NPAT, NPM1, NPNT, NR1I3, NUCLEOLIN, NUMA1, NUP155, NXF1, ODF2, OFD1, OLFM4, OVGP1, PALLD, PALM, PAPLN, PARP1, PARVB, PAX5, PAXBP1, PCBP1, PCBP2, PCCA, PCCB, PCM1, PCMT1, PCNT, PDCD6, PDCD6IP, PDHB, PDIA3, PDLIM1, PDLIM4, PEAK1, PES1, PF4, PFN1, PHF12, PHGDH, PHIP, PLBD1, PLBD2, PLD4, PLEC, PLG, PLIN1, PLIN4, PML, PNN, POC1A, POC1B, POC5, POLDIP3, POLR2A, POLR2B, POLR2C, POLR2L, POLR3H, POP4, PPAN, PPFIA3, PPIA, PPIB, PPP1CC, PPP1R18, PPP1R9B, PPP2R1A, PPP2R3C, PRDM15, PRDX1, PRDX2, PRELP, PRG2, PRKACA, PRKAR1A, PRKAR2A, PRKAR2B, PRKCA, PRKCB, PRP4K, PRPF19, PRPF40A, PRPF8, PRPH, PSMC2, PWP1, PXDN, PYGB, RAB10, RAC2, RAE1, RAI14, RALY, RAN, RANBP2, RANGAP1, RAP1A, RASAL3, RASGRP2, RBBP4, RBBP6, RBM14, RBM25, RBM28, RBM34, RBM39, RBMXL1, RCC2, RNF112, RNH1, RNPS1, RP9, RPF1, RPF2, RPL10, RPL10A, RPL11, RPL12, RPL13, RPL13A, RPL14, RPL15, RPL17, RPL18, RPL19, RPL21, RPL22, RPL23, RPL23A, RPL24, RPL26, RPL27, RPL27A, RPL28, RPL29, RPL3, RPL34, RPL35, RPL36, RPL37A, RPL38, RPL4, RPL5, RPL6, RPL7, RPL7A, RPL7L1, RPL8, RPLP1, RPLP2, RPN1, RPS11, RPS13, RPS14, RPS16, RPS17, RPS18, RPS2, RPS20, RPS24, RPS25, RPS26, RPS27, RPS27L, RPS3, RPS4X, RPS6, RPS8, RPS9, RPSA, RRBP1, RRP12, RRP1B, RRP36, RRP8, RRS1, RSBN1, RSL1D1, RSU1, RTTN, S100A10, SACS, SAFB, SAMHD1, SART1, SAXO6, SCAF1, SCIN, SCLT1, SDCCAG8, SEC16A, SEC23B, SEC61B, SENP7, SEPTIN9, SERPINF2, SERPINH1, SIGLEC1, SIN3B, SLAIN2, SLC25A5, SLC4A1, SLTM, SMAP2, SMARCA4, SMARCA5, SMARCD1, SMC1A, SMC3, SMCHD1, SMNDC1, SMTN, SNAP29, SNRNP200, SNRNP40, SON, SORBS2, SP100, SP110, SPEN, SPICE1, SPOUT1, SPTA1, SPTAN1, SPTB, SPTBN1, SQSTM1, SRRM1, SRRM2, SRRT, SRSF10, SRSF2, SRSF3, SRSF7, SSNA1, SSRP1, STAT1, SUB1, SUMO2, SUN1, SUN2, SURF6, SYF2, SYK, SYNE1, SYNE2, SYNM, SYNPO, SYNPO2, TAF1, TAF10, TAF11, TAF12, TAF13, TAF2, TAF3, TAF4B, TAF5, TAF6, TAF8, TAF9, TAF9B, TAGLN, TAGLN2, TARDBP, TBC1D31, TBL3, TBP, TCHP, TCOF1, TENT4B, TGFB1I1, TGFBI, TGM1, TGM2, THBS1, THRAP3, TIMM50, TINAGL1, TLN1, TMEM43, TMOD3, TMPO, TNC, TNS2, TNS3, TOP2B, TOR1AIP1, TPI1, TPM2, TPM3, TPM4, TPP1, TRA2B, TREML1, TRIM10, TRIM27, TRIM28, TRIM58, TRIM7, TTF1, TTN, TUBA1B, TUBAL3, TUBB, TUBB1, TUBB2A, TUBB4B, TUBB6, TUBG1, TUBGCP2, TUBGCP3, TUBGCP4, TUBGCP5, TUBGCP6, TUFM, TXNDC5, U2AF2, UBAP2L, UBASH3B, UBB, UBE2N, UBTF, UGGT1, USP7, USP9X, UTP11, UTP14A, UTP18, UTP23, VAPA, VAV1, VCL, VCP, VDAC1, VDAC2, VDAC3, VIM, VNN1, VTN, VWA1, VWF, WDR12, WDR5, WDR75, WDR90, WRAP73, XPO1, YBX1, YTHDF3, YWHAB, YWHAG, YWHAH, YWHAQ, YWHAZ, ZBTB33, ZBTB44, ZC3H12D, ZCCHC17, ZDBF2, ZFP62, ZNF326, ZYX
